Paper: PMC10141843
Source: Rummagene, which extracts columns of genes from supplementary tables. Genes are given as human symbols even where the study used another organism, and not in the table's order.

Column: 13167_2023_320_MOESM3_ESM.xls-Table_S2-Gene_Symbol
Caption: allograft survival-related datasets from the GEO database (https://www.ncbi.nlm.nih.gov/geo/) [41]. Five datasets (summarized in Table **S1**)  Supplementary file3 (XLS 406 KB)
Genes (165): ADAR AIFM1 AIFM2 AIM2 ANGPT2 ANXA1 AREL1 ATG5 AURKA AURKC AVEN AXL BBC3 BCL2 BCL2L1 BID BIRC2 BIRC3 BMI1 BRD4 C5 C6 C7 C9 CASP10 CASP2 CASP6 CASP8 CD274 CD40LG CD74 CDC37 CDK9 CFLAR CHMP4B CTSB CXCL5 CYLD DAPK1 DIABLO DNM1L EGR1 ESR2 EZH2 FADD FAS FASLG FASN FKBP1A FLOT1 FLOT2 FMR1 FNDC4 FNDC5 FPR1 GJB1 GNLY GSDMD GSK3A GSK3B HGF HMGB1 HNRNPA1 HSP90AA1 HSPA5 HTRA2 ID1 IFNB1 IKBKB IL37 IL6 IPMK ITPK1 JUN KL KLHDC10 MAP3K7 MAPK14 MEFV MERTK METTL3 MIF MKRN1 MLKL MTX1 MTX2 MYC MYD88 MYH9 NAT1 NAT2 NFE2L2 NFKB1 NFKBIA NGFR NOX4 OGT OTULIN PANX1 PARP1 PDCD6IP PELI1 PGLYRP1 PITPNA PLK1 PPP1R3G PRKAA1 PRKAA2 PRKN PTEN PTGER3 PTGES3 RALBP1 RB1 RCN1 RELA RIPK1 RIPK3 SERTAD1 SFTPA1 SIRT2 SIRT3 SIRT5 SIRT6 SLC25A37 SLC39A7 SOAT1 SP1 SPATA2 SQSTM1 SRC STING1 STUB1 TIMM50 TLR4 TNF TNFAIP3 TNFRSF10A TNFRSF10B TNFRSF12A TNFRSF1A TNFRSF21 TNFSF10 TNFSF12 TNIP1 TNIP3 TP53 TP53I3 TRADD TRAF2 TRAF5 TRIM72 TRPC6 TRPM7 TXN TYRO3 UBE2H UCHL1 UHRF1 USP22 UVRAG XIAP ZBP1 ZFP91 ZNF7

Column: 13167_2023_320_MOESM3_ESM.xls-Table_S3-Gene_Symbol
Caption: allograft survival-related datasets from the GEO database (https://www.ncbi.nlm.nih.gov/geo/) [41]. Five datasets (summarized in Table **S1**)  Supplementary file3 (XLS 406 KB)
Genes (88): ADIPOQ AFP AGER ALB APOB ASL BHMT C1QTNF3 CCL2 CCNG1 CD163 CD274 CFTR CNR2 CST3 CTNNB1 CXCL10 CXCL11 CXCL5 CXCL8 CXCR3 CYP27A1 CYP2R1 F2 FAS FGL2 FTCD GGT1 GOLM1 GPT HFE HGF IFNA1 IFNA2 IFNL3 IFNL4 IL10 IL17F IL1B IL1R1 IL1RAPL2 IL1RN IL6 INS IRS1 LEP LGALS3BP LIN28B MIF MLKL MMP3 MSBP1 MTTP MUC6 NAMPT NAT1 NAT2 NFKB1 NLRP3 NR1H2 OGG1 PCSK9 PDCD1 PDCD1LG2 PNPLA3 PPARA PPARG RBP4 RETN RIPK3 RPS27A RXRA S100A9 SIRT1 SLC10A1 SLC17A5 SOD1 SOD2 TF TGFA TGFB1 TLR2 TLR4 TM6SF2 TNF TNFSF12 TP53 XK

Column: 13167_2023_320_MOESM3_ESM.xls-Table_S4-NiRGs
Caption: allograft survival-related datasets from the GEO database (https://www.ncbi.nlm.nih.gov/geo/) [41]. Five datasets (summarized in Table **S1**)  Supplementary file3 (XLS 406 KB)
Genes (64): ADIPOQ AFP ALB ASL BHMT C1QTNF3 CCL2 CCNG1 CD163 CD274 CFTR CST3 CTNNB1 CXCL10 CXCL5 CXCR3 CYP27A1 CYP2R1 FAS FGL2 FTCD GGT1 GOLM1 GPT HGF IFNA1 IL10 IL1B IL1R1 IL1RN IL6 IRS1 LEP LGALS3BP MIF MLKL MMP3 MTTP MUC6 NAMPT NAT1 NAT2 NFKB1 NR1H2 OGG1 PNPLA3 PPARA PPARG RBP4 RIPK3 RPS27A RXRA S100A9 SIRT1 SLC17A5 SOD1 SOD2 TGFA TLR4 TM6SF2 TNF TNFSF12 TP53 XK

Column: 13167_2023_320_MOESM3_ESM.xls-Table_S4-NRGs
Caption: allograft survival-related datasets from the GEO database (https://www.ncbi.nlm.nih.gov/geo/) [41]. Five datasets (summarized in Table **S1**)  Supplementary file3 (XLS 406 KB)
Genes (132): ADAR AIFM1 AIFM2 ANGPT2 ANXA1 ATG5 AURKA AVEN AXL BBC3 BCL2 BCL2L1 BID BIRC2 BIRC3 BMI1 C5 C6 C7 C9 CASP2 CASP6 CASP8 CD274 CD74 CDC37 CDK9 CFLAR CHMP4B CTSB CXCL5 CYLD DAPK1 DIABLO DNM1L EGR1 FADD FAS FASN FKBP1A FLOT1 FLOT2 FNDC4 FNDC5 FPR1 GJB1 GSDMD GSK3B HGF HMGB1 HNRNPA1 HSP90AA1 HSPA5 HTRA2 ID1 IKBKB IL6 ITPK1 JUN KL KLHDC10 MAP3K7 MAPK14 MERTK METTL3 MIF MKRN1 MLKL MTX1 MTX2 MYC MYD88 MYH9 NAT1 NAT2 NFE2L2 NFKB1 NFKBIA NOX4 OGT PANX1 PARP1 PDCD6IP PELI1 PITPNA PRKAA1 PRKAA2 PTEN PTGER3 PTGES3 RALBP1 RB1 RCN1 RELA RIPK1 RIPK3 SERTAD1 SIRT2 SIRT5 SLC25A37 SLC39A7 SOAT1 SP1 SPATA2 SQSTM1 SRC STUB1 TLR4 TNF TNFAIP3 TNFRSF10B TNFRSF12A TNFRSF1A TNFRSF21 TNFSF10 TNFSF12 TNIP1 TNIP3 TP53 TP53I3 TRADD TRAF2 TRAF5 TRPC6 TXN TYRO3 UBE2H USP22 UVRAG XIAP ZFP91 ZNF7

Column: 13167_2023_320_MOESM3_ESM.xls-Table_S9-Gene
Caption: allograft survival-related datasets from the GEO database (https://www.ncbi.nlm.nih.gov/geo/) [41]. Five datasets (summarized in Table **S1**)  Supplementary file3 (XLS 406 KB)
Genes (5): ANXA1 EGR1 JUN MYC NFKBIA
